Paper: PMC3302757
Source: Rummagene, which extracts columns of genes from supplementary tables. Genes are given as human symbols even where the study used another organism, and not in the table's order.

Column: 982.pdf-1-Human; 982.nxml--Human_gene
Caption: orthologous genes found in the C. elegans genome are shown in bold black text (**Table 1**)  Genes involved in GPI-anchor synthesis in C. elegansPIGGPIGKPIGSPIGTPIGUGAA1PGAP1PGAP5PGAP3PGAP2Genes also involved in N-/O-glycosylation:DPM1DPM2DPM3MPDU1
Genes (15): PIGV, PIGL, PIGA, PIGF, PIGN, PIGC, PIGX, PIGO, PIGY, PIGH, PIGB, PIGQ, PIGP, PIGM, PIGW

Column: 982.pdf-1-Unnamed_1; 982.nxml--Human_gene_1
Genes (14): MPPE1, PIGU, DPM1, PIGK, PGAP1, PGAP3, PGAP2, DPM3, GPAA1, PIGG, PIGS, DPM2, MPDU1, PIGT
